Paper: PMC12822060
Gene lists read by software from the paper's tables and supplementary files (Rummagene). Names were converted to human gene symbols, whatever the organism studied; row order is not kept.

Column: 12882_2025_Article_4687.nxml-Table_1-Gene
Genes (5): BMP4, DEFB1, NPHS2, SDCCAG8, SMOC2
